Gene lists read by software from the paper's tables and supplementary files (Rummagene). Names were converted to human gene symbols, whatever the organism studied; row order is not kept.

Genes (14): DMTN LRP5 CPAMD8 F2RL3 PRSS23 RPAP2 MYO1G TSHZ1 SLAMF7 MYOM1 MIDEAS MGAT3 SLC24A3 RARA
Column: main.nxml-Table_2-Gene_name

Genes (15): MAPRE2 SLC5A2 RUNX1 ZNF300 MYO1G EPB41L3 CDH10 ADAM30 ZNF536 MYO10 RUNX1T1 CNTNAP2 PRSS23 ZKSCAN4 FRMD4A
Column: main.nxml-Table_4-Gene_Name

Genes (2219): GPRIN3 VEGFC TMEM237 RTN4RL1 C2CD4C COPRS MICAL3 LMX1A CCNI PSTPIP2 AHDC1 PAOX FLI1 VASH2 FAT2 EOMES TNS3 NRXN3 RBM24 HSD3B7 AFAP1L1 DYRK1A SLC22A17 DHRS3 NBR1 USP54 BICD2 MECOM RNF115 EIF2B5 ADGRD1 BNC1 ALG3 B4GALT6 AAK1 FARS2 NRP1 IL10RA ZNF592 CA7 AMPD2 MREG PRRT1 PRR18 LMO2 ADAM19 USP2 SLC38A12 DCLK2 CHRNE ATAD5 ZNF800 GNG11 CPEB3 GLB1L3 KLHDC7A ELK3 TRPV1 SHANK2 IRAK1BP1 BMP4 SYPL2 RETN BNIP3L PIANP ZMYM2 PEX16 YJU2B GPATCH1 PALM2AKAP2 ZFYVE21 CNP SEL1L3 CYB561 GP5 SPSB1 CRTAP CSRNP1 RBMS3 RASGEF1B DNMT3A REXO2 ZNF343 CUBN AK5 SLC47A2 HIF3A CFAP77 HHAT NUBP1 INSYN2B RASGRF2 FAM50B NPHP4 IL1R2 CHMP4B INTU TPTEP2-CSNK1E TMC8 TMEM131L KIF4B TTC34 CACNA1C CIC NLK ELL3 INF2 PTGDR HLA-DMB SMAD7 DMTN EID2 FRMD4B CLCN7 GAK C10orf90 UCKL1 TMEM204 TRIM72 IGFBP5 KRT37 EFNA5 KLHL41 GUCY1B1 PPARGC1B VARS1 TRIM37 SLC35F5 JMJD8 WWC1 FHL2 MATCAP2 PCBP3 ZC3H18 EPHB1 DLL4 LRRC8D EBLN2 FKRP AGO2 MED24 DOCK10 PLEKHA5 CDK3 CLEC3B MYO6 WNT7A TAFA5 USP28 DCTN2 CFAP20DC PDE1C TGFBR3 FAM193A ATP5F1E GPR12 DUSP4 CTTNBP2 TTLL8 NF1 ABCG1 PATL2 STAC NXN AGXT KCTD12 NFKBIZ BDKRB2 ANKRD37 ZNF260 TAOK3 UGT1A5 DNAJC17 CXCL13 DSCAML1 MAP3K13 SPTBN5 PTGFRN PAK4 PACS1 ZNF124 MCF2L2 TXNDC8 DEPDC5 ARHGEF12 FOXJ3 DPEP2 BAG1 ARHGAP25 FAM76B FOXN3 TENM2 SLC68A1 ALDH1L2 CFAP144 NAP1L1 RASGEF1C MSI2 ARID5B TBX5 NLRX1 SLCO5A1 RB1 STBD1 VTI1A GRB10 NAPA SLC25A16 CTAGE1 EXOC2 CSRP1 MEIS2 DDO POP5 ACOXL ARL8B ELFN2 GAL3ST1 MEIOC RYBP NFIC FAR2 VSTM4 SLC26A11 KRT73 SERPINB6 SOX8 FYTTD1 YWHAE ILKAP SYNE2 NFKBIA INPP5F RMND1 NENF GAP43 MATR3 RAPGEF2 ADAMTS5 C16orf96 GABBR1 TRANK1 PKIB MED10 F2R JUP ST18 SP6 LRBA MUC6 GDF10 DOCK9 CHRAC1 CAPN3 CD38 VSX1 EHD3 SLIT1 ARID3C PINX1 ARHGEF3 ACP6 ZFAND6 GABRA4 CYP1A1 TCP11L1 CUX1 SGCD TSHZ1 OR2Z1 SMAGP IGFBP3 SLC27A6 CFTR VPS25 LARGE1 CCL2 PSEN2 ATP1A1 ARHGAP42 PCDHA6 COL8A1 INPP5B SLC30A1 XKR5 E2F5 CSNK1G3 MYO18B DHRS9 IRX2 UNC13D CXCR6 LYN LENG8 ADAMTSL3 LRRC31 FAM241A SCART1 THAP8 SORL1 ARL15 CBARP SLC28A3 BIVM MRC2 ZBTB9 TANC2 NDRG4 LRCH1 MVB12B STXBP4 CAPN1 NR5A1 STEAP3 LRAT GSDMD SPP2 OCA2 BRPF1 TAB1 RAPGEF1 DYNC2I1 PRKCH PAK6 MEPE ZBTB48 MAP3K7 RDH13 SLC6A17 ASB2 PHRF1 PTH2R SLIT2 WNT6 DST ALPG CLEC10A SHFL SLC12A5 ACTR2 CYTH4 TNNT3 GNAI2 RYR3 CBX5 EVC NRG3 LCN8 CPM KCNMB4 ACKR3 EEF1AKMT2 ATP6V1B1 PACC1 SLCO4A1 LARGE2 RPH3A ASIC1 CYP2F1 IL1R1 TLN2 CDH3 IL15 PPP1CC TIFAB MPZL3 TMEM51 NXPH2 EXOC4 PPFIA1 EPB41L3 LARS2 REC114 JAML PTPN7 IL1A RPP25 FAM171A2 RGMA HIPK3 TBC1D3B PHC3 GFOD1 SDK2 SIN3B CIROZ SLC44A1 PPARG AKT2 CNTNAP2 BCO2 MDC1 ARID1B MICOS10 C19orf33 IFITM3 RNH1 DGKZ HTRA3 RPN1 UNCX ITGAL ARHGEF2 DUSP12 KCNK18 UBE2C PGS1 CEP250 CPAMD8 THAP10 FAM111A SLC50A1 PIKFYVE TGFBR2 TMPRSS2 XIRP2 FAM234A PIK3R5 ST3GAL1 HMGA2 AOAH NXT1 SLC26A9 PDZD2 PCDH9 DAB1 DNAH17 ATOH8 AQP1 LTBP1 ARSG PLEK MICAL2 KIAA1755 GPR162 RAP1GAP2 ANKRD29 RHOBTB2 SPG21 SLC19A2 HTR5A STARD7 PRDM11 LRP5 ZBTB42 ZFHX3 SYTL3 PFKP FBXL18 PI16 PTPN14 TCF15 PHLDA1 PGAP3 PLA2G4E ARMH3 COL25A1 CACNA2D4 VCAN COASY JAK1 HSD17B12 NOTCH4 NTSR2 DEXI FSTL4 AGPAT3 ARMC9 MYOM3 RTF1 CHI3L2 PXK PDE6G CAMTA1 PIEZO2 ZNF684 SPTBN1 IER3 PSMB7 PLOD1 SSBP3 IL3 CDC14B ALK TSNARE1 POMGNT2 LMO7 OSBPL5 MAP3K5 DUSP2 MEOX1 KIF5C CD300E PPP1R37 TBX21 CHST8 ABTB3 CERS6 EMILIN1 PTPRG CXCR5 STXBP6 BTBD3 CREBBP LOX CLDN18 UBE2O RUNX3 PPP2R3A NCK2 OR4D5 SHH DTNB STK17B SLC2A12 MYO9B MMP17 SLC23A2 COL23A1 TP53 SLC25A33 SEMA3A TSPAN1 OSBPL9 AANAT TMEM61 CTDP1 GADL1 CACHD1 EHF AP1B1 FGFBP2 S100A12 YTHDF3 OLFM1 LZTS3 NDUFAF5 HSPG2 SLC6A15 ORMDL3 EPS15L1 CRTAC1 EXT1 GALNT14 AKT3 ZNF707 C2orf80 SIGLEC15 GIMAP5 MXD3 ADAMTS16 PYGL FLT1 GUCY2D SNCAIP SERINC5 NDUFA11 NICN1 GNA11 GALNT2 RTP5 RUNX1 GPR61 KYNU MKRN2OS HGF IRF2BPL ABCA12 ATG14 TG FGF18 HDAC4 MAN1C1 RNF213 MYH11 RNLS LAPTM4B OR6C3 SALL3 CD9 TRAK2 NOL4L LOC728743 TET3 AMD1 PRR5 DNAAF4 SUMF2 CDKAL1 SPEG JAZF1 RNASEH2B ADGRV1 STEAP1B RNGTT TEF KIF1C HERC3 SORCS2 ZNF706 EDN3 APOBR CACNA1B MTCH1 IPO11 VAMP5 CDHR1 LBR BNIP5 PDPN BTD EDAR ZNF362 TSPEAR CAMK2G PXMP4 CFAP97D1 OR6C4 FBN1 SEMA5A UNC93B1 MAN1A1 ABCC3 CTDSPL GAPT GSTO2 SEMA7A PDE7A ARHGEF11 CSF3R RHBG PYY CDC42EP3 SERPINA1 POLR2D LRP1 SLC35F3 SLC9A8 MB AOPEP TRIO EVC2 SLAMF7 CHADL TMEM62 BLCAP RPS6KA2 EPHB2 FA2H CCND2 METTL21C DUT SFSWAP SLC25A48 HACD1 MICU2 HRH2 NCOA1 GPD1L ABHD17C LMTK2 MYO16 ALPL RING1 EME2 SIDT2 AKNA SETD3 RBL2 SUFU GAL CHIC2 CARD11 RXRA RALGDS ANKRD55 CD276 NEK6 PRKN CACNA1D CEP20 ZFP36L2 TJP2 PPM1K CLSPN ERCC1 BMF PTEN PROSER2 AFG2A CCDC24 CXXC5 TTC1 BSN A4GALT LMNA MYO1G CIRBP TMEM184A ESRRG SPINK2 TMC1 NR2C2 ST8SIA6 HABP2 SLC39A11 GNA12 SLC6A6 CEP63 DTHD1 SOX13 PANX3 CDON TCF7L1 FRMD4A SIK3 MROH5 VWA7 BMPER FER RPRD1B PLEKHF2 KIF13B SLC25A41 LRFN1 AGAP3 GSX1 ADGRE5 SH2D4A SLCO3A1 ZMAT4 TIPE2 PRX CRYBA4 CDK10 RAB27A PTPRR CRYBG2 SGCA TOLLIP ALG10 DDX10 IFT172 OPRM1 ANAPC5 TTC9 ATP9A RPL35 FMN1 SCN10A LIMK1 CTNND2 NCF4 MTIF3 CLMP THOC5 SRGN ROR2 GTSF1 APOBEC3C CPVL NUMA1 FBXO21 RHBDL3 AUP1 TBC1D22A ITPRIP EHD1 JCAD PLEKHG4 CHMP6 DPT PIWIL4 BPNT2 HMHB1 WARS1 ZC3H12D VOPP1 RBFOX1 NKG7 PRRC2A GUCY2C WDR72 GALNT7 CFAP299 CDH13 PDZD9 ZNF32 ZNRF1 PNMT RAB8B MTRR TPM2 SFMBT2 MYT1L PLCD1 WDR47 ZNF511 FBXO16 FLOT1 MFSD2B NCOR2 RCAN1 CPLX3 MBTPS1 CACNA2D3 ADA IRX1 VNN2 KRTAP1-4 PTPRT OTULIN KDF1 C1R SNED1 KIF3C NAB1 PRKCA GSE1 WSCD1 EBF1 SYNJ2 HDLBP EPHA2 RND1 GABBR2 STARD10 ZAP70 PPP1R3B ALPP CTDSP2 GPC5 SPATA2 ADCYAP1 ZNF821 NAV3 SUGCT CHRNB4 LEF1 KCNA5 ATXN7 SAMD14 PARP8 PRPF38B PRRC2B EXOC3L4 CIITA PDZRN3 CDKN2C GBF1 CENPB RASA3 PNMA1 IL21R ZHX3 ITGA2 NFYA MESP1 RHOG PTTG1IP CHST9 IGF2BP1 SMG6 LIPA CD2 CCSER2 BICRA COA5 RBM47 ZNF251 USP6NL MED9 ATP8B1 SUSD3 LRRC8B CHRNA5 UBA7 KCNH3 COX4I2 ENTREP2 GABRG2 ZNF281 IQGAP2 SGIP1 PDE3B NPPA YPEL5 PCTP PALLD ADAMTS10 MICAL1 EPC1 MSH3 PHYHD1 GPX1 DIXDC1 GPR176 NTMT1 MNMIP1 RNF150 KALRN ATP7B LGR6 ANO10 LTBP2 USP53 CD2AP ANXA4 SLC2A11 FAM53A MYL10 NFIX TOPAZ1 WDR55 KRT15 TTL DENND3 BAHCC1 ABI3BP GP9 RNF39 TGFB3 LRRFIP1 ASB6 SNAP91 NDUFAF8 MYH6 BCAR3 ADAMTS9 EPAS1 SLC44A2 ICA1 MRO SMAP2 ISL2 GPR55 TMEM200A ADARB2 XXYLT1 SHISA2 S100A11 LILRB4 HMBS RRAGC NTN1 CLIP3 RMDN2 MAP4 PIK3C3 PURB THBS1 TMEM270 WHRN SKI PTP4A1 TPK1 PLEKHN1 XKR6 CPEB4 ADCK1 PKN2 A2ML1 TRIOBP CD96 FAM111B EVPL RGS16 ZNF789 AVIL EXOSC4 FGF23 EIF5A2 NHEJ1 LIMCH1 NRXN2 NOS1AP ARPC1B JAKMIP1 CEMIP NAPG ALOX5 RUBCN SSH1 CDC42BPB COX7A2L USP33 DRC8 FOXO6 CDKN2A ITGB5 PLEKHA7 AIFM2 QTGAL HTR3D KCNN2 BEND7 SNX29 SLC25A13 LRRC2 SMCO2 EXOC3 TOX PBX4 DLGAP1 TEX19 RELL1 TRIM26 MYH10 CABIN1 TLE3 PRKAR1A PCCA TP63 NR4A1 INSIG1 CHID1 INTS6 DOHH GPR152 TNRC18 PPCDC PRDM10 C1QTNF2 POM121L2 TCF4 SNX20 DAAM1 ATAT1 ATRNL1 B3GNT2 LRRC23 DACH1 PIK3AP1 ADGRB2 PITPNM2 CRAT GCNT4 FBLN1 CD48 FMNL3 ARHGEF15 PLEKHG7 TCHP ADNP2 EFCC1 PLCL2 FZR1 ZIC2 CMSS1 EVL SORBS2 RPL19 CLTCL1 ITPR1 MORC2 PCK2 CDK15 CCDC25 BMERB1 CTNNA1 CYTIP NPAS3 NEURL1B RSPH4A LDLRAD3 MARVELD3 CFAP221 PTPN1 PSD3 CABP7 EPS8L3 SPPL3 FRAS1 MCC TRPS1 TRIM24 ZBTB7C CCNG2 CHD5 HHEX BHLHA9 SYTL1 PLXNB2 ST6GAL1 MYO1A CCDC13 ARHGAP26 MPL NUF2 OTOF PNLIP LAMA1 EYA3 QTMAN MAML2 STXBP1 PRKG2 KAZALD1 CHAT SETBP1 ITPK1 GSG1 PANX2 SAMD8 ELN LYZ TTLL1 SCUBE1 ATF7IP KMT5A NADSYN1 CMTM2 ANTXR2 PHACTR3 PIK3CD LIMS1 LINGO3 SRRM3 CEP112 KCNE4 VAPB MAPK13 SLC22A5 DTX3 SPATA31E1 ZGLP1 POU3F1 GTF2H1 PNPO FMNL1 DNAI7 VILL METAP1D GALNT18 HAP1 BCO1 DOK4 ZNF697 TMTC1 MEIOB DSG2 FKBP6 CCDC196 NXPE3 FHIT CSF1R PRRT3 MUC21 FERRY3 FER1L6 MYO18A JARID2 SH2D3C PEMT USP20 EVA1B HLA-DOB NAA60 HS6ST1 SMOC1 KLF13 FAM168A CDHR2 ITPA CCM2 CFAP46 CD82 SLC5A6 ZBTB16 LRRC7 TCF20 KCNQ4 PLBD1 LPAR6 FHIP1A KDM4B KCNJ12 TEX29 MYO1C CNR2 SPOCK2 TRAF3 OR9K2 GCC2 RRM2B EFNA1 PLPP3 FAM53B FGFR2 GGTA1 PEX14 CALCOCO2 IL34 KLHL29 LPCAT3 CD300LB POLE2 ASAP1 MED12L TSPAN9 PHF14 MPRIP REEP5 KMT2C ZSCAN21 C3orf52 STPG4 LIMA1 PRKCB APBB2 GPR26 DPYSL2 DNM3 AGPAT2 KAT6B HIPK2 TMEM39A SHISA5 FAM178B ECEL1 SLC44A3 LHFPL2 ABLIM2 TNNI2 SHB SASH1 KCNT2 KIZ FAAP20 CDK14 PRDM16 STK10 OSBP2 ASPA PAPOLA ARHGAP22 UBXN6 DEPTOR KCNT1 ADAMTS6 CPO KIAA1958 BCL7A LSAMP KIRREL1 RNF157 BEGAIN GP2 C6orf132 RASGRP1 SLC25A52 ASXL2 HPSE PTPRD ENPP5 LPIN2 F13A1 CLASP2 KREMEN1 RARS1 GLI3 PXDN C10orf67 SLC1A2 CD163 DUSP1 BCL2L14 FRS3 RARA UXS1 MKLN1 BCL9L LRRC32 SIAH3 PTGDR2 CACNG4 TMEM8B NDE1 IL6 TBC1D9B RCBTB2 CCDC92 MIA2 PEAK1 ABCF1 NME9 MAPK8IP3 HOPX TTYH1 BIN3 NFE2L3 TELO2 GPBP1 ACTL7B COL6A1 IL2RB SLIT3 ADRA2C SLC9C2 TGM7 CDC42SE1 PKP4 RBPJL CHSY1 SELENOO UBP1 LRRN3 MPG GALNT12 MEIKIN ATXN7L1 EPHA1 ARMH4 GCOM1 APBA2 GIPR ZEB1 USH2A DNAH2 ICOS XAB2 TMC2 HAUS8 EHD4 ADA2 ACSM1 GGA1 SLC22A14 CDK20 SLC3A1 STAM LHFPL7 BANP PHF20 HPCAL1 KCNB1 PPDPF VWA5B1 FAM110B PREB PCSK6 LANCL2 SH2D7 CSF2 TGM2 ARHGEF10 VAV2 C1orf226 CD72 CLN8 LIME1 KLC4 FGD2 PACRG MICALL1 WDFY2 CRISPLD1 DNAI2 NFIB IGFBP4 NYAP1 PIM1 TACC1 SMYD3 TTF1 GRK3 KLF2 GJB5 MYO1E MAP2K1 SLX9 PTAFR PPP1R15A KCNQ1 ZMIZ1 GJA1 TBCD RNF186 TP53I3 TOX2 BRCA2 N4BP2L2 SMARCAL1 NWD1 CASQ2 NEDD4L FOXN4 C10orf105 CNN3 MGMT SLC43A3 TSPAN4 UNC5B GPR19 CYP4F3 TSN FILIP1L CCDC198 SAMHD1 MEF2D SOSTDC1 ZNF678 CREBL2 ERGIC1 SNU13 TNFSF4 IGF2BP3 TMEM123 ZFPM1 GRIK5 NBEAL2 FBLN7 SPSB4 TMEM132C PRKCE ZBP1 TLCD4 PCGF5 STXBP2 FGD5 RGS6 KRT80 CRISPLD2 FUOM SPIRE2 KIAA0040 GSTM5 TMEM163 IDO1 ADORA2B NR3C2 CCDC40 NCALD CHD6 POLK RESF1 BATF2 VAV3 SERPINB9 FXYD6 HDAC9 KIF1B ZNF23 ADCY9 HMX3 CRYGD FAM174B MGLL IGF2BP2 ARHGAP18 HMBOX1 FAF2 COL4A2 DIP2C GET3 EBF4 POLR2M ENOPH1 MAG ZNF397 ENOX1 RANBP10 NFATC1 FXYD5 CALCA SMIM3 HTR4 FEZ1 HLA-C ZNF267 MIX23 CORO7 FBXW11 GRAMD2B CYP1B1 RERE SAE1 PPARD RPAP2 EDN2 NDUFS5 PGLYRP2 REM2 BIRC7 PDE4A MAS1L RRP12 HOXB13 ZNF827 LAMA3 NEUROG1 KRTAP10-12 SOX17 MGRN1 SPOCK1 MEF2C NPL PDGFRA IGF2R KCNIP1 IZUMO2 SPATS2L OSR2 MYO5B AXL FBRSL1 FADS6 SLC36A2 FRY KLF16 PRDM8 FYCO1 ADAP1 IL6R DNAJB12 ZNF488 SLC24A3 GNG12 MAL TRAK1 SYNE1 RPP25L NFATC4 PRPS1L1 CRYAA WARS2 PGAP4 DCUN1D3 MYCBP2 BUB3 MGAT5 CORO2B KIAA1671 OSTN CDC42SE2 FGF8 PRPF40B FGGY ADAMTS2 IRF1 EMB IMMP2L ARL4C CLDN23 CADM3 UBAC2 HECW1 ART3 TNS1 IL1RAP ACVR1 TPPP IFNA2 COG4 TACR1 MEGF11 GPR15 VWF RAPGEFL1 RAP1GAP ITGA1 WIPF1 POU6F2 SSBP2 ACYP2 NFE2L2 NET1 PLA2G6 CHLSN B4GALT1 WDR91 MGAT3 PRP4K KLF12 ZC3H14 RABGAP1L UHMK1 UEVLD RPTOR BEAN1 ACKR4 NCOA2 ANPEP ARMC7 LETM1 SLC2A1 PTGDS PKIG PIH1D1 ZNF385D TEX35 DLX4 FUS OR2B6 RAD21L1 MAD1L1 SRSF10 CASP10 PPP1CB INSL4 CHST11 PGBD1 AVP PTBP3 TRIM2 GREB1L FAT4 ASS1 MAD2L2 PPP1R42 MAST4 RPS3A GSDME GABRR3 PFDN1 POP4 ABL1 SYT16 SLC12A9 LRRTM2 HUS1 PROK2 KAT6A GPC1 CCNE1 STMN4 HTT CLSTN1 KIF26B TNFRSF1B PDE9A IL10RB CPA6 FOXP1 PYGM MSRA UVSSA ERG HNRNPUL1 ABLIM1 CNTN5 TPST1 TMEM185B GDNF DIABLO LNX2 PTPRJ ARRDC4 MCF2L TTC24 CTNNBIP1 CDC42EP1 SACK1A ST6GALNAC1 RAPSN STIM1 SDK1 PTP4A2 SLC24A2 CFAP99 CATSPER4 CDYL BAIAP3 STK24 FADD CCDC12 TTLL5 TNIK LMO1 GRAMD1B BAIAP2 FHDC1 DISC1 CRTC1 TPD52L2 DENND1A SORBS1 ETV6 GHR IST1 CAMK1G XYLT1 NDFIP1 EEIG1 DYNC1H1 HEMK2 TRPV3 ABCG4 RUFY3 C1orf21 PLXNC1 ETNPPL SLC18A2 JPH3 ANGPT1 TSPAN5 NKAIN1 PHIP DDIT4 MIDEAS ETS1 SCUBE2 NRROS CCDC88C DPEP1 HK1 OLFM3 KCNIP3 KDM2B MARF1 LRRC49 PARVB FGF2 ATP6V0D1 MCMDC2 RIPK4 BSDC1 CCR7 DOK2 ERICH1 ITPR2 TBC1D24 HECTD4 TIE1 CACNG1 ZGPAT SH3RF3 FSIP1 SIAH1 KCNN4 SUSD6 TRMT9B GRID2 WBP1L POLR3GL FAM20C PTK2 FGF6 KLF4 SRM ELMO1 COL6A2 CAND2 DISP3 BOC PACSIN2 SKAP1 PLXND1 NEDD4 SCN1B AEBP2 CLK4 ZNF668 CARMIL1 CHGB PRR4 EGF OR8B12 USP43 FOLR2 TMEM33 PRDM15 ARRB1 SLC12A8 RGS12 ABCC4 CTPS1 MMACHC ARK2C RAB17 DEDD2 KIT SPON1 BAZ2A TRAF4 NUP210 PRSS23 CFAP57 TCF12 PXYLP1 RINL ALDH1A3 DLX5 GNAZ FAM184B NYAP2 FAM124B MED13L BCL11B MAP4K4 PCNX3 MSX2 FOXO3 TDRD1 NOTCH1 F2RL3 STK3 ACP7 PTPRE UBASH3B MSANTD2 MYLK3 TCF3 SACS UTP25 TEKTL1 MAMDC2 TTLL3 BCAR1 PKDCC DFFA SEMA6A NHLRC2 SERPINF1 FOXK1 DENND1C CACNA2D2 MTSS1 NTF3 PIK3R6 PARD3 GMNC NR1H3 MOB3A ADD2 RAB37 CXCR4 TRIM55 ATP2A3 TFAP2E CHCHD6 MTURN TMEM41B NT5C2 KATNIP PPP1R14A PTK7 HDAC11 TMEM132E CPNE5 HELZ2 MPST LITAF AGAP2 PSMD13 KLK5 ACACA PTK2B ACTRT2 LRRC3C UBIAD1 DNM2 MAPK7 TRAPPC9 INTS4 ABHD4 VIPR2 TC2N RPS3 CDK6 ATM CNGB3 ADH1C COL6A3 MYOM1 NOL10 REEP4 GNG7 KLHL21 CCDC110 CBX1 SLC2A13 REXO4 SLC32A1 MAPRE3 KBTBD13 CCR9 CAMTA2 TIMM21 C4orf50 REN HIC1 CCR1 FOXP4 DUSP10 FBXO34 RASL12 ACTB NAV1 ZFHX4 GPR68 LYSMD2 AHI1 TTC7A DAO P2RX4 FOXI2 LMO3 NUFIP1 ETS2 CMKLR1 PEBP4 PLAAT2 TMEM128 CCDC102B NFIA DCPS RHEB GAPVD1 MRTFB ABCB1 CDK5RAP1 FHL3 PRTFDC1 RIIAD1 ALDH1A2 CARD10 S100A16 RAD51B ZHX2 PRDM1 PSMG1 CNPY1 MDFIC VPS54 OSBPL6 WNK2 CIBAR2 TMCC2 PATJ SNX21 IGF1R GRIK1 SDCCAG8 RUSC1 DYNLT5 DHX40 PSORS1C1 GABRA1 ITPKB APOC1 TLCD5 RIN3 ENDOD1 ANO9 IQSEC1 RCAN2 GCNT7 TESPA1 SEMA4A SCPEP1 HNRNPA1 GATM SUN5 NMUR1 ZSWIM6 MPP2 HOXB1 GFRA2 KNDC1 OR13A1 SUCLG2 PPP1R16B NDUFA10 PLEC BRINP3 CACNB2 ANKRD44 SMCHD1 GRAMD1C GPSM3 CARS1 CLDND1 ITGAE COL26A1 SH3TC1 KCNMA1 FBLN2 HPGDS UHRF1 WDR90 TENT5C CORO1C SYBU ASPH CLDND2 ZNF536 NDUFV2 DYRK4 ZMYND8 NKX1-1 GPR25 TRPM2 ST6GAL2 AFG1L HIVEP3 VWC2 ZC3H3 RAD52 SPAG6 ABCD4 C11orf68 PRKAR1B MAP6 DRAXIN SPOUT1 ERCC8 PTPA PMEPA1 ENOSF1 IPO13 AVPR1B CABLES1 USP40 KCNA4 FSCN1 CCDC71 ORAI1 CDKN1A CACNA1E KCNK6 THSD4 TDRD9 IL17F TMC4 COL22A1 CYP1A2 CHRDL2 EHMT2 GFI1 GATA3 CD83 STK32B MYBPHL NLRP7 PPP2R2C TTF2 CYP26A1 SPRED2 ASCC1 CERKL TUBGCP6 KIRREL3 TANK CAMKK1 ERCC4 RPS29 ATL1 LPCAT1 SRARP RHOQ LRFN2 STON2 RFTN1 SEMA6B RARG ADAM23 QKI KLHL27 IL1RN ASPSCR1 AHRR MED13 ADGRG1 NRG1 EPHA4 LBH RAI1 THAP5 NAV2 IGLL5 SFRP5 RNF216 PAM SLC43A2 PER3 RBM26 TREML1 PPM1F OSBPL2 CELF2 TCAF1 DYNLT4 POLR2F IL19 CNIH3 ADRA2A TECPR2 ULK4 TLR5 AKAP5 S100Z ZFAND4 COQ2 PDLIM2 CACNA2D1 CLDN11 ZNF184 TPD52 PBX1 NTRK3 CD34 PLK1 NDRG2 STAB1 SACK1E NEDD9 CDHR3 ERLN DLGAP4 CCDC42 NPEPL1 SERBP1 ANXA1 BOLA3 ARMC2 SNX30 FITM1 HIVEP2 EGLN3 MAP4K1 DAXX NSD1 MFNG ASXL1 HSF2BP PCSK7 FARP1 APOBEC3A ADIRF KRT35 SPTSSB RBFOX2 EEFSEC SCN4B OPRK1 SGPP2 NFATC2 SLC36A4 CPE MTLN COL6A5 RNF144A CISD3 ARVCF CPOX ZPLD1 HDHD2 ECHDC2 PDE2A APBB1IP GPATCH2L PHACTR1 PDE8A TMEM210 GML RREB1 TBC1D7-LOC100130357 SMAD3 TMPRSS9 BRD3 CCNY CMTM8 OSTC ENPP2 ALDH3B2 TLR9 IL7 STAT3 TSEN2 AP2A2 ATP2B4 ANKRD61 KIAA0513 FBXO17 MIER3 BATF3 TRAF5 EDIL3 OR2J2 COXFA4L3 BRD1 NFASC SEMA3C LZTFL1 STING1 SULF2 RYR1 SBNO2 SLC25A42 H3C6 MAFB ALPK3 ACOT11 LRRC4B PTMS DOCK3 NKX3-1 VSIR ABR PTPRN2 PCGF3 UBE2E3 SLC4A8 VCL C17orf67 DNMT3L ASB1 SH3BP5 GPR153 PDGFC KPTN CBFA2T3 ERI1 CNNM1 ITGA2B PLD6 ZNHIT2 HOOK2
Column: mmc2.xlsx-S2_Quit-Unnamed_9

Genes (256): KCNQ3 LTBP1 ZNF518B GFI1 RWDD1 OSBPL5 TMEM100 SDK1 MAPRE2 RUNX1T1 EVC2 ABHD10 ARFIP2 IL18 RGS9 MDFI ZNF582 OCSTAMP CSGALNACT1 TOX FANCC MEMO1 TSHR PER3 PROM1 MYRFL ATP6V0A4 GLE1 VWCE ACTB CBLC WDR37 CABCOCO1 SPAG6 PHAF1 GPNMB HMCN1 WDR35 ZNF226 FBXL5 GRIP2 PRSS23 ALDH1L1 NCF4 ERCC6 PTPN2 MAP3K10 PMEPA1 LRIT3 KLHL31 CDH9 EPB41L3 CYP1A1 RAI1 CD320 NRP2 CD47 CALD1 CLIC5 KATNB1 RCCD1 NCOR2 PLPP3 ZNF574 PSKH2 RNF175 SLC5A2 KCNK4 LMO7 BHMT2 NSUN7 TAF4 CDK6 BCAM CIAO2B MYO1G OLFM1 GJD3 FBXL4 BCL2L14 CEBPE ARL3 FRMD4A DENND2B CNTNAP2 IDO2 DMGDH ZER1 FLT4 PLEKHO1 CDC42EP4 MACROH2A2 ZNF875 NFIB CACNG3 GTPBP10 GALNTL6 ADGRL2 MRPS6 NKAPL ADCY9 SLC44A3 CAMTA1 RBMS3 ELP5 USP44 LPAR6 PIPOX CACNB4 ADAM30 YBX2 ARL5B KHDC1 CTNNA2 AHRR SCHIP1 HSPA12B ZNF300 TNFRSF19 PHAX C11orf52 MOXD1 HSPA2 PCSK5 RUSC1 LPCAT1 FIBIN THBS1 ZNF536 CDH26 GCNT2 MANBA UNC5C RTN1 TAOK3 MYO7A SLC5A7 TMEM213 THAP11 TAX1BP3 IZUMO1 DLG5 C1orf115 CPE CAV1 PLA2G7 RUNX1 MESP2 FSTL1 GABRG1 TFAP2E MAML3 CIMIP7 AHNAK CERS4 MYO10 ENTPD1 NFYC GCNT3 PON3 THBS4 CCDC178 SASH1 ILDR1 ASZ1 NPM2 GIPC2 ADD1 KCNK5 TNS3 CNNM2 NKPD1 SLC39A14 OSR1 CDH10 CFAP206 H3C1 SEMA3A DLGAP2 HILPDA PTP4A1 SEMA5A MAN1C1 COL5A1 TCF4 H1-1 RUSC2 PRRX2 CIMIP6 INO80B CPEB3 LRRC1 DYDC1 CGN SIGLEC15 KIF26B RBPMS2 PRDM6 MGAT3 SOX5 COX4I2 MYO1E EXOC2 TDRD9 GSN FAM184B THEM4 BCHE JCAD TGFBI STK31 GNPNAT1 ADGRL4 ZNF608 TBC1D16 KIAA1217 COL7A1 MAP2K1 RUNX3 ZC2HC1C COL5A2 TRPM3 IER5 GABBR1 SAMD3 RAB19 SPOCK3 SLC12A8 EVI5 TBXAS1 UCN ZKSCAN4 KDR FOXL1 MEGF6 CAMK1D ARL4C CASZ1 FAAH IHO1 IP6K2 CHORDC1 UGP2 DNAH11 FRZB TRIM45 C1orf52 MYEF2 AKAP7 WNT9B VWA3B PDZD7 SEC62 GMEB1 UNC5B SLC25A2
Column: mmc2.xlsx-S4_InUtero-Unnamed_9

Genes (109): RAB32 CAPN11 SLC7A9 PGPEP1 PREX1 MTHFD2L DPF3 TBCD SEC16A GJC1 CNTN1 PLOD2 PCDHGA2 MSL3B XRRA1 RESP18 QTGAL EFCAB11 CAMK1D PLCH1 FAAP20 CASZ1 MATN4 TCOF1 LRRC4C FAM133B FLT3 LRRC7 CACNA1H SLK AKAP6 SHISA7 HS3ST2 MALRD1 SNW1 AKAP12 IGFN1 EEFSEC REG4 DYNC2I1 ECHDC3 PCNT PIGY IL4R PLEKHA7 SCARA5 ASCL5 DGLUCY ITIH1 BCKDHA ADAMTSL1 GRAMD2A C11orf42 TMEM209 SYNDIG1 PRKCG ZNF718 WDR12 DYSF CACNA1C MAP4K3 AOC2 WDR37 UROC1 PKNOX2 RASA1 YTHDC1 BMP7 NR2E1 NUBPL SLC24A3 NDNF RDH8 CCT2 RCSD1 CDH4 APBB1IP ME3 KCND2 RSPH14 PTPRN2 SYNE2 CACNG3 MEIS3 ITGAM CLPP VSTM5 CARS2 EDN3 OLR1 LBX2 FBN3 PROM1 CLASP2 CCNF MICAL3 CPEB3 PLEKHS1 LAMP3 KATNB1 SNX25 VIPR2 CA8 BTAF1 ZCCHC8 ADARB2 POU2AF1 DISP3 TSPAN18
Column: mmc2.xlsx-S5_diet-Unnamed_4

Genes (1000): SIGLEC9 S100A9 LAMB2 SLC25A22 MGAT5 SORT1 USP28 TOP1MT PLEKHO2 CRABP2 CLMB CXCR5 ADAM11 EHD1 RNF112 NET1 MRPS26 GIPC3 OAZ2 BAIAP2L2 RAF1 MAN1C1 MAL CD300A PHACTR4 ST6GALNAC6 STK38 ALDH7A1 ZDHHC11B CLPTM1L TESPA1 SLC61A1 ADAMTS10 KLHL17 LMO7 DCP1B TASP1 NPL RAPGEF1 CCDC102A AGAP2 HID1 DEPDC7 BCL9L MAP3K5 KCNMB4 ADGRG1 REC8 ITGB7 TNNT1 RAB40B SNX8 DBP PDCD1 CARMIL3 C2 PVALB P2RY14 CCDC88C PTX4 SUN1 BEND7 MYBPC3 RARG BMF ZBTB46 LLGL2 DTHD1 CATSPERG IGFBP3 HLF ARL2BP LCN8 TPPP CARS1 ESR2 NRXN2 PSME2 CDKN1C CD3G PBX2 HLA-B SPSB1 NAA80 SPPL2B TTC16 PRSS16 DDR1 RIPOR1 COPS3 NPM3 EVC2 MORN4 NOC2L TTLL12 MGMT GLMP CDHR1 CDC16 HLA-C GPR146 SH3RF3 PPP3CC DRAXIN DCAF11 TNFSF14 MTIF3 SPOCD1 HIF1AN MEOX1 CFAP44 ZFAND2A SETD2 MISP3 USP19 IZUMO4 EXOSC2 MKNK2 EFNA1 GAMT ACOT4 VWA7 RTKN2 NDUFS5 CAPG TRIM65 COMMD1 EXO5 TNFRSF4 RER1 TMEM184A LRRC8D BIN2 TRIM26 C11orf24 ZCCHC14 C4A PASK SLC22A4 DLG5 CD96 ADCY4 SYNJ2 RTL10 PIK3R5 PTP4A3 IRF7 FGFBP2 RNF157 ZNF707 HOXB4 ZNF785 GALNT2 KIRREL3 OSBPL7 IGFBP4 CAND2 EXTL3 SPINK2 RIPK3 GABBR1 PPIA ZFP90 S100PBP THADA MPRIP FHAD1 SERTAD1 REPIN1 IDH1 PCBP3 PRX SLC44A1 TJP3 NPDC1 TMPRSS9 MACF1 TRAPPC9 UVSSA ZBTB24 SHC2 MFHAS1 GPR15 PSMD4 TMEM45B PLOD1 PATL2 RIPK4 GALT TCP11L1 CHMP7 IL6ST MACROH2A1 VPREB3 ST6GALNAC1 TNXB LINGO3 TNFRSF18 SPEN SYNGR1 EYA3 CDC40 UXS1 STOM ARHGEF12 ME3 ECRG4 SPG21 TAB1 NUP85 NKG7 VIPR1 SIRT3 COX19 FIG4 CD22 CYP1B1 CD82 JAML SLC39A11 RASSF1 SLC9A3 AK1 THBS1 CUL9 LRRC43 ARHGAP27 AAGAB RECQL5 LSM7 VPS33A WNT10A PDE6B RFTN1 EPS8L1 SPG11 FLOT1 RPS3A RNF5 TBC1D31 CCDC12 ALDH3B1 TC2N ATP11A GM2A HES4 DTNB RNF167 LIM2 ATOH8 SFRP5 COL8A2 MAML2 AVPI1 PITRM1 CYB561 RGS16 TOMM7 ADAMTSL5 CLDND1 RCBTB2 LRRC56 COX4I1 PEX6 DDIT4 BANP TBC1D19 CEP72 GSE1 CASP6 MICAL1 PITPNA CPLANE2 MERTK EVPL EIF4B MTSS1 CD3E UBASH3A RNF34 H2AZ2 EFHD1 MYL11 EIF2AK4 SMARCB1 KIAA2013 CD34 UBXN2A ARPC5L PRR4 CD70 CSNK1G2 POU5F1 PEAK3 PRKAR1B PGAP3 RAB10 IRF1 ATP8A2 ADGRG5 TMIE SCAMP5 CLIP3 PRKCB PRKCA PNMA8B PTMS PLEK F2R COL6A2 METRNL GFI1 NR3C2 NBEAL2 PRRT3 MAFK ZFP57 DHRS4L2 ZMYND15 ZNF609 LYRM9 RBM26 TCF4 UAP1 SLC34A1 ACER1 LRRC8B ZNF385D AFDN OPLAH DUSP4 GPT2 SLC22A16 PDE4A SLC8A3 ATG4D RASGRP2 SERPINB9 TP53I3 CCHCR1 SDHA LGALS1 ZNF718 FYCO1 THBS4 TRAF5 EPHA4 EIF3L ORMDL3 COMMD10 SLC2A5 GTSF1 RBM6 KLF13 DVL3 CLDND2 PRRT1 EVI5 FBRS TFAP4 ANKRD55 ADGRB2 TBXA2R DNAH1 SPATA2L LY6G5C SELENOM SFXN2 KIFC3 PIP5KL1 ETFA CD63 CYP2J2 FBLN5 EIF2D KIF1B CNTNAP2 TIE1 ATG2A ATP1A1 TPD52L2 MSL1 MFSD12 LRFN3 CDH1 GIMAP6 FHIP2A ADAT3 TNFRSF13B KCNN4 GLUL ARID5B THEM4 KEAP1 NDUFAF5 PPP2R5B ZNF775 GPR171 DIRAS1 ISOC1 MYO1G CENPB TALDO1 RNF216 ENDOV LDLRAP1 S100A4 NRM TAS2R20 TRIM47 KCNK6 SLC7A7 C1orf226 CUX1 MYO15B CCR4 SH2D1B LY6G6F TNFRSF8 KIF19 DNTTIP1 DOK4 SAMD1 CCDC32 MMEL1 ITPKB TREML4 HLA-G TRIM46 B4GALNT4 CHKA BMI1 LZTS3 FHIT EEIG1 PNMA1 EOMES MPIG6B GATA3 RIC8A CXXC5 AGO2 GSDMD PMEPA1 ELP3 NPPA PPT2 PTPRS OLIG1 C19orf84 MYC DUSP3 PINLYP IL10RB SEL1L3 TESMIN PNOC NFATC2 AGAP4 CCR7 QTGAL PLCD1 MROH6 MTHFD1 SIDT2 MMP11 KMT5A PRDM15 SYCE2 BAK1 P2RY11 PIGV POU5F1B COLQ ZFHX3 LEF1 SLC25A44 ASIC1 GET3 NCK2 SESN2 XAB2 ZBTB22 PHLDA3 DPYSL2 LGR6 GNA11 AP3D1 MFNG ICAM1 PDLIM1 UHMK1 SACK1H NCALD FAM228B SEMA4A CCDC69 PPP3R1 SCMH1 ZNF768 PTPN7 PRR3 UBASH3B GNA12 FBXO48 MAEA PLEC KMT2A GGTA1 TSPAN18 CCR9 PPP2R5C FOXK2 EXOC2 PPFIA3 GNB3 PLXDC1 BAIAP3 AZIN2 UBALD1 DDB2 KIT CYP2E1 GSDMB SLC35B1 ABHD17A CCR8 TPCN2 BBS12 CD28 HIVEP3 ARRDC5 PIANP SCD RDH13 CCR2 ADARB2 UBE2Z EVA1B GZMM MPST C2orf68 LMNA APBA2 ULK3 FBXW4 PODXL2 PAFAH2 SCAMP4 S1PR5 KIAA1671 GRAMD2B ZFP36L2 COL6A1 SYVN1 GMPR2 IER3 NDUFB9 FAM131B HYAL3 IL27RA MFN2 KCNQ1 ARVCF SPTSSB SEPTIN9 FANCA EXOC3 PPAN RPL38 TRIM69 SNX27 SLC22A17 BRK1 ATG101 TCF19 RBM23 SPIRE2 TNNI2 DIPK1B PRXL2B TMEM120B FKRP ADD2 MRPS7 RPL29 OSBPL3 GAS2L1 TRARG1 LRBA CSF1R CCDC50 FBLN7 LYAR CDC42BPG TMEM51 WIPF2 KCNMA1 UNC93B1 PPP1R15A HSD17B14 MMP17 TNFSF9 TNNT3 LTA SDC3 ZNF391 TSFM CLEC4F TBCD VAV2 IL10RA MRI1 ITGAM MPP2 SLC16A5 PLTP LRRC8C MLXIP NDEL1 PDGFB S1PR2 ICOS TTYH2 STMN3 XXYLT1 NGFR GHRL PRR5L NRP1 PCID2 SEPHS2 PKP4 DHCR7 APLF SAMHD1 IFT140 SLC12A7 NDUFA10 S100A12 POU6F1 PSMG3 CDK10 CLCF1 CD72 UBIAD1 TRAF3 NEURL1B IFNGR2 TIFAB C16orf86 STX4 RIPK1 INPP5E GMEB2 ARMC2 JMJD6 PLEKHN1 AMN GNGT2 CELA1 SCRN1 RHOBTB2 C2CD2 FOXK1 THBS3 SCRN2 DPP9 GNG7 NETO2 RTP5 IMMP2L XCR1 HELZ PRDM8 STX1B ZNF184 ITGAL DNAJA3 HLA-F HMGXB3 TMOD3 PKNOX1 TUBB4A BST1 DOHH CD4 POLR2C KCNA6 NEDD8 TGFB3 LPCAT1 JAKMIP1 MYH11 MRPL49 EPHA1 HOOK1 MED26 PI4K2A GPR25 KNDC1 FXYD6 SCART1 TREM1 CRELD1 EVC ZFYVE21 SPATC1L FZD2 TNPO2 PSME1 CCDC127 MOB3A MC1R CUL7 CD38 DIABLO WDR82 CFAP251 BZW2 RCOR1 CLEC16A ZNF662 TBX21 SORBS3 IQGAP2 CDKN1A DYNC1H1 PLD6 DTX4 ZNF514 ATP9A MIDEAS BCL7A HOPX NOTCH4 KLHL29 MRPL9 NLRP2 SH2D2A FN3K WASF1 MPI PDGFRB PPM1F AP3S2 ARL4C NCF4 SIGLEC7 TSPAN4 ACVR1B CD151 MTMR12 MTHFR S100A6 PLAAT5 CACNA1I AHRR CHCHD2 MPL WNT6 CX3CR1 BAX ATP8B3 TATDN1 LAG3 MANEAL PLA2G6 ZMIZ1 PTK2 TTC34 MAP3K10 FBXO42 HK2 GNLY DCAKD CD3D SELENON MICA TECPR1 ARAP2 DERL3 POLR1H RPP25 GADD45A TBCB CSTF3 VAMP1 ARHGEF11 MAN2B1 CEP170B GORASP1 ZNF747 DPH1 INTS1 ITGAX DHRS4 PFAS LTB4R ZNF395 HCST ADAP1 IFITM3 TTC21A NFE2L3 ABCC5 HOXB2 SERINC5 LSS SPINT2 ZNF276 SYNE2 CRB3 CCR5 ABLIM1 OAZ3 TNFAIP2 SLC23A2 RAPGEFL1 TTC39C TINF2 LTB TSEN54 TMEM62 NCAPG2 DOCK9 YBX3 RARA ANO9 SKAP1 NEU1 GP5 PDIA6 CARMIL2 ACSL6 SOAT2 GPR55 RPL3 CAMSAP2 PPP5C LRP10 TEKTIP1 FOXJ1 FBXL5 ADIPOR2 PDE7A PAICS SCAPER CPOX UPF3A INF2 SARDH TOP2A PWP1 KIR3DL2 SERAC1 USP40 WFIKKN1 MORC2 SGSM1 EMILIN1 ADAM15 P3H3 LRRC61 EVL B4GALT2 ARL8A GLIS2 NUCB1 KLC1 FILIP1L SLC19A2 IGF1R OSBPL5 DDO GGA1 PRSS23 PSRC1 COMTD1 SYT11 ALS2CL BAIAP2 PGGHG ING5 NUP210 SMPD2 DPM2 FTL LRRN3 FUT2 EMC9 GOLGA7B HTT TLDC2 PI16 ACOX1 IGHMBP2 ACE DBF4B ANPEP PFKP CENPF ZBTB16 ANXA9 RBSN GDF11 TAGLN PCNA CC2D1A TNF CPNE5 COQ5 BAALC ACP2 TENT5C RETSAT XYLT1 SH3BP5 SH3BP1 HOXB3 ANKRD44 LMNTD2 BET1L PPP1R3E GIPR ARHGAP22 THRA SEMA4F EEF1AKMT3 SETDB1 ATF3 LASP1 SLC7A5 SLC4A8 GPR68 RNF39 ROBO3 ABI3 JUNB RHPN1 RNASEH2B PDCD6 PLCH2 RPS6KA2 LSR ABHD14B SLC24A3 ADGRG3 SNX20 MAP3K13 MXRA7 DNMT1 CSRNP1 MDC1 HS6ST1 TSNARE1 TCF7 FLCN KREMEN1 OLIG2 PPAT CCRL2 CALR KIF21B NCR3 SLC67A1 SIGIRR SMAD3 PRDM1 MMAA PPP4R3A CASC3 SERTAD3 KLF2 YIF1B CPAMD8 MAD1L1 PIF1 SAMD10 SPON2 NSD1 SLC36A1 PSEN2 TSPEAR NFATC1 H3C4 MCF2L HLA-A PCP2 PARD3 FANCD2 AMIGO1 FN3KRP FAM124B CACNB1 GPR157 PYCR3 MTURN QTMAN IL11RA
Column: mmc2.xlsx-S14-Unnamed_3

Paper: PMC10825325 (part 1 of 2)
